Gene lists read by software from the paper's tables and supplementary files (Rummagene). Names were converted to human gene symbols, whatever the organism studied; row order is not kept.

Genes (116): ID1, PPARA, AMOT, NLGN1, CSPG4, HOXA11, KITLG, CA2, PTK2B, AXIN2, ID2, SPOCK2, SCUBE1, CEACAM1, TRIB2, ABCG1, OSR1, FGF1, LEPR, PTHLH, SPP1, CDH4, HLX, LIF, JAG1, IL1RAPL1, DKK1, P2RY2, LPL, MAFB, PROX1, SELP, NRG1, HGF, IL7, TGFB3, APOLD1, VAV3, CD83, GLI2, TSHZ3, LTBP4, VNN1, IL7R, ENPP1, PGF, FZD1, TLR4, FST, KIT, GHR, COL8A1, COL4A1, ITM2C, DNMT3B, MBP, GJA4, SCG2, OMG, FN1, NOTCH3, FOXF1, GATA6, KALRN, EYA1, NRCAM, RECK, DCC, IL6R, BMPER, FLT1, CD36, INHBA, CDH13, WNT5B, RIPK2, CX3CL1, VEGFC, LRRC17, KLF5, CCND2, GIMAP5, ALDH1A2, PKDCC, WNT5A, COL15A1, PBX1, SHH, TRPM2, VDR, PPARD, HOXA7, CHRD, MMP19, ANGPT1, TYMP, WNT9A, ANPEP, CACNA1A, NGF, PDPN, SERPINE2, HMOX1, CETP, CD74, GBX2, PLAT, EFNA1, HOXA5, TBX3, MFGE8, MBNL3, PPARG, BAMBI, GDF5, CDH2
Column: v1.xml-Table_2-Ensembl_Code

Paper: PMC4903174
